Source: Rummagene, which extracts columns of genes from supplementary tables. Genes are given as human symbols even where the study used another organism, and not in the table's order.

Genes (1109): A2M, ABI3BP, ACKR5, ADAMTS1, ADAMTS13, ADAMTS2, ADAMTSL2, ADARB2, ADCY5, ADCYAP1, ADGRA1, ADGRB3, ADGRD1, ADGRL2, ADM, AEBP1, AGBL4, AGR3, AJAP1, AKAP12, AKAP19, AKAP7, AKT1, ALAS2, ALDH1A2, ALDH1A3, ALKAL1, ALKAL2, ALLC, ALPK2, AMHR2, AMOT, AMOTL1, AMOTL2, ANGPTL1, ANGPTL2, ANK3, ANKRD53, ANKRD55, ANO3, ANO5, ANTXR2, AOC1, AOC3, APBB1IP, APLNR, APOA4, APP, AQP3, AQP4, AREG, ARF6, ARHGAP10, ARHGAP20, ARHGAP24, ARL6IP5, ARMH4, ARSF, ART4, ASCC1, ASIC2, ASPG, ASPN, ASTN1, ATAD3C, ATF3, ATP13A4, ATP1B2, ATRNL1, B3GAT1, B3GNT2, B4GALT1, BAALC, BACH2, BBS5, BCL10, BCL3, BEX1, BGN, BHLHE22, BHLHE40, BIN3, BLNK, BMP10, BMP5, BMP6, BMPER, BMPR1B, BMX, BNIP3L, BPI, BRINP1, BST1, BTBD1, BTBD19, BTG1, C11orf96, C11orf97, C14orf180, C1QTNF1, C1QTNF7, C21orf91, C2CD4B, C4orf33, C4orf36, C7, C8orf58, CA1, CA3, CAB39L, CADM2, CALM1, CALN1, CAMK2B, CAMTA2, CAND2, CASKIN2, CASP7, CASR, CAVIN2, CBFA2T3, CCBE1, CCDC141, CCDC146, CCDC198, CCDC3, CCDC68, CCDC8, CCL21, CCL23, CCN1, CCN2, CCN5, CCN6, CCND1, CCNDBP1, CCNI, CD55, CD5L, CD82, CD9, CDC50B, CDH1, CDH19, CDH4, CDHR2, CDKN1A, CDV3, CEACAM6, CETP, CFAP210, CFAP251, CFAP46, CFAP74, CFP, CFTR, CH25H, CHD9NB, CHI3L1, CHIC1, CHIC2, CHL1, CHMP7, CHRDL1, CHRM2, CHRNE, CHST4, CHST7, CHST9, CHSY3, CIDEA, CILP, CIMAP1C, CITED2, CLDN10, CLDN11, CLDN5, CLEC1A, CLEC1B, CLEC4G, CLEC4M, CLIC4, CLIC6, CLN8, CLRN3, CLSTN2, CMA1, CMTM6, CMYA5, CNBP, CNN2, CNOT12, CNOT6L, CNTFR, CNTN3, CNTN4, COL14A1, COL25A1, COL4A4, COL6A6, COLEC10, COLEC11, COX7A1, CPA3, CPAMD8, CPB1, CPM, CPXM2, CRHBP, CRISPLD2, CRK, CRP, CRTAC1, CSDC2, CSRNP1, CSRNP3, CSRP1, CTC1, CTF1, CTSG, CTSL, CTTNBP2, CUX1, CX3CL1, CXCL12, CXCL14, CXCL16, CXCL6, CXCR1, CXCR2, CXXC4, CYB5R2, CYB5R3, CYBRD1, CYFIP2, CYGB, CYLD, CYP4F22, CYS1, DACH1, DACT1, DACT2, DACT3, DAPK1, DAZAP2, DCN, DCTD, DCTN6, DCUN1D3, DEFB1, DENND2A, DEPP1, DGKE, DHX32, DIO3, DIP2C, DLC1, DLGAP2, DNAAF1, DNAH2, DNAH5, DNAI4, DOK6, DPPA4, DPT, DSE, DSEL, DTX1, DTX4, DUSP1, DUSP14, DUSP6, DYNLT5, EBF4, ECE1, ECM1, ECRG4, EDN1, EDN2, EDNRB, EEIG1, EFCAB6, EFCC1, EFEMP2, EFNB3, EGR1, EGR2, EGR3, EHD3, ELL, ELMOD1, ELN, EMILIN1, EML1, EMP1, ENC1, ENDOD1, ENKUR, EPAS1, EPB41L4A, EPHA2, EPHA3, EPHB1, EPOR, ERBB2, ERICH1, ERN2, ESRRG, ETS2, EVA1C, EYA2, F3, FAAH2, FAM107A, FAM110C, FAM163B, FAM167B, FAM180A, FAM228A, FAM234B, FAM241A, FAM3C, FAM3D, FAM50B, FAM86B1, FAT4, FBLN2, FBLN5, FBXO21, FBXW7, FCER1A, FCN2, FCN3, FES, FEZ1, FGF14, FGFR2, FHIP1A, FHL1, FHL2, FIGN, FILIP1, FILIP1L, FKBP7, FKRP, FLRT2, FLRT3, FMO2, FMOD, FOS, FOSB, FOSL1, FOXF1, FOXP2, FREM1, FREM2, FRMD6, FURIN, FUT6, FUZ, FXYD6, FYN, FYRD1, FZD8, GABRB3, GABRG1, GABRP, GADD45B, GALC, GALNS, GALNT14, GALNT15, GALNT16, GALNT17, GALNT2, GALNTL6, GAREM1, GAS1, GAS6, GATA5, GATA6, GDF2, GDF6, GEM, GGT1, GGT5, GLP2R, GMPR, GNA14, GNG12, GNRH2, GOLGA7, GP5, GPBAR1, GPC1, GPC6, GPCPD1, GPM6A, GPR162, GPR180, GPRASP1, GPRC5A, GRAMD4, GRAP, GRK5, GRM8, GRSF1, GSPT2, GSTM1, GSTM5, GSTT2B, GTPBP1, GUF1, HAMP, HAND2, HAS2, HBB, HCN1, HDX, HECA, HEPH, HES1, HEXIM1, HGF, HHIP, HIC1, HMBOX1, HMCN1, HMGCLL1, HOXA4, HPGD, HRC, HSPB6, HTRA1, HYDIN, ICOSLG, ID1, ID3, ID4, IDS, IER2, IFT122, IFT46, IGF2, IGFBP3, IGFBP6, IGFBP7, IGLON5, IGSF10, IGSF9, IL13RA2, IL18R1, IL1RAP, IL1RAPL2, IL33, IL33R, IL36R, IL4R, INF2, INHBA, INHBB, INHBE, INMT, INPP5A, INS-IGF2, INTS10, IP6K3, IQSEC3, IRF2BPL, ITGA9, ITLN1, ITPRIP, JADE1, JDP2, JUN, JUNB, KANK4, KAZN, KBTBD11, KCNAB1, KCNE1, KCNH7, KCNIP1, KCNJ15, KCNJ16, KCNJ3, KCNK17, KCNK3, KCNK5, KCNMA1, KCTD11, KDM6B, KIAA0040, KIAA1217, KIAA1671, KIF17, KIF19, KIF26A, KIRREL3, KLF10, KLF2, KLF4, KLF8, KLHL3, KLK10, KRT7, KRTCAP3, KYNU, L3MBTL3, LAMA2, LAMB2, LAMC3, LDHA, LDLRAD4, LGI1, LGR6, LHX2, LIAT1, LIFR, LILRB5, LITAF, LMO4, LONRF1, LPAR1, LRAT, LRP1B, LRP3, LRRC19, LRRC32, LRRC4, LRRC43, LRRC4C, LRRC55, LRRC7, LRRN1, LRRN3, LSM1, LTBP1, LTBP3, LTBP4, LTK, LUM, LURAP1L, LY6E, LYPD2, LYVE1, MAB21L2, MAF, MAFB, MAFF, MAG, MAGEH1, MAGI2, MAJIN, MAMDC2, MAP1LC3B, MAP2K4, MAP3K20, MAP3K5, MAPRE2, MARCO, MARVELD3, MAST4, MATN2, MBP, MCC, MCL1, MCPH1, MDFIC, MEGF10, MEST, MFAP4, MGAT4C, MGLL, MIDN, MKX, MMRN1, MOAP1, MRAP, MRGPRF, MS4A2, MT1A, MT1B, MT1E, MT1F, MT1G, MT1H, MT1M, MT1X, MT2A, MTERF1, MTHFD2L, MTMR9, MTURN, MTUS2, MUC6, MUCL3, MUSK, MXRA5, MYADM, MYD88, MYH10, MYL3, MYO10, MYO1E, MYOM2, NAAA, NAALADL2, NAB2, NALCN, NAP1L3, NCALD, NCAM1, NCAM2, NCBP3, NCKAP5, NCOA7, NCOR1, NDNF, NDST3, NEIL2, NEK10, NFASC, NFIB, NFIL3, NFKB1, NFKBIZ, NGF, NGFR, NIM1K, NKAPL, NKX3-1, NLGN4Y, NLRX1, NME5, NMUR1, NOCT, NOS1, NOS3, NOSTRIN, NPAS3, NPDC1, NPR3, NPY1R, NPY5R, NR2F1, NR4A1, NR4A2, NR4A3, NRAP, NRG1, NRG4, NRK, NRN1, NRXN1, NTAN1, NTF3, NTN4, NTRK2, NTRK3, NUDT10, NXF3, NYNRIN, OBSL1, ODAD2, OGFOD1, OGN, OLFM1, OLFML1, OLFML3, OMD, OMG, OSBPL1A, OSBPL6, OSBPL9, OSTF1, OTUD1, OXT, P2RY1, P3H2, P4HA3, PADI4, PAFAH1B1, PAK5, PAMR1, PARP11, PARP6, PARVA, PBX1, PBX3, PCDH1, PCDH19, PCDH7, PCDH9, PCDHA13, PCDHAC1, PCDHAC2, PCDHGA10, PCDHGB6, PCDHGB7, PCDHGC3, PCOLCE, PDE1A, PDE7B, PDE8B, PDGFC, PDGFRA, PDZD4, PDZRN3, PDZRN4, PELI2, PF4, PFN2, PGR, PHACTR2, PHACTR3, PHF24, PHGDH, PHKA1, PHLDA1, PHYHIP, PI16, PICALM, PIK3AP1, PIM3, PITPNA, PITPNM3, PITRM1, PKHD1, PLA2G2A, PLA2G5, PLA2R1, PLCL2, PLCXD3, PLD1, PLEK2, PLEKHG1, PLEKHG3, PLIN2, PLK2, PLK3, PLP1, PLPP4, PLS3, PLXNA4, PLXNB2, PNMA2, PNMA8B, PNP, PNRC1, PNRC2, PODN, POFUT3, POU6F2, PPBP, PPFIBP1, PPM1K, PPP1R12B, PPP1R14A, PPP1R15A, PPP2CB, PPP2R2A, PPP2R5E, PPP3CA, PPP3CC, PRCD, PRDM2, PRELP, PRICKLE1, PRICKLE2, PRIMA1, PRKACA, PRKAR2B, PRRG2, PRRT1, PRSS8, PRTN3, PTCH1, PTGDS, PTGER1, PTGIR, PTGIS, PTGR3, PTGS2, PTH1R, PTK6, PTN, PTPN13, PTPRD, PTPRN2, PTPRS, PTPRT, PVALB, PWP2, PWWP3B, PYROXD2, PZP, RAB12, RAB14, RAB27A, RAB6A, RABEP1, RAI2, RALYL, RAP1A, RAP1B, RARB, RASD1, RASGEF1B, RASL11A, RASL11B, RBM7, RBMS1, RBMS3, RBPMS, RCBTB2, RECK, RERGL, RET, RFTN1, RGS11, RGS16, RGS3, RGS4, RGS7BP, RGS9, RHPN2, RIC3, RIMBP2, RIN3, RIPOR3, RND3, RNF112, RNF150, RNF180, RNF212, RPS6KA2, RPS6KA6, RRAS2, RSPO3, RTL5, RWDD4, RXFP1, S100A12, S1PR1, SACK1A, SACK1E, SACK1F, SAMD11, SAMD12, SAMD5, SARAF, SASH1, SATB1, SCARA5, SCGB3A1, SCN11A, SCN7A, SCNN1A, SDR42E1, SEC14L4, SELE, SELP, SEMA4B, SEMA5A, SEMA6D, SERPINA3, SERPINB8, SERPINE1, SERTAD1, SESN1, SESN3, SETBP1, SEZ6L, SFRP1, SFRP5, SFTPD, SGCA, SGCB, SGCD, SGK1, SGPP1, SH2B3, SH3BP2, SH3GL2, SH3GLB1, SH3RF1, SH3TC1, SHC4, SHE, SHISA3, SHROOM2, SHROOM3, SIK1, SIRPA, SLAIN1, SLC12A4, SLC14A1, SLC15A4, SLC16A4, SLC16A7, SLC17A8, SLC18A2, SLC25A21, SLC25A48, SLC27A1, SLC30A4, SLC30A9, SLC35G1, SLC3A1, SLC45A3, SLC4A1, SLC5A1, SLC5A12, SLC6A19, SLC6A20, SLC7A4, SLC8B1, SLCO4C1, SLITRK3, SLITRK6, SLPI, SMAD6, SMAD7, SMAD9, SMCO3, SMIM10L2B, SMIM24, SMPD3, SNAI1, SNAPC1, SNCA, SNRK, SOCS3, SORCS2, SOX6, SOX7, SPART, SPATA18, SPATA6, SPATA6L, SPNS2, SPOCK3, SPON1, SPRY2, SPSB1, SPSB4, SRPX, SRSF8, SS18, SSC5D, SSTR2, ST6GAL2, ST6GALNAC1, ST8SIA3, ST8SIA6, STAB2, STAG3, STAT3, STEAP4, STING1, STK40, STOM, STS, STX12, SUCNR1, SVEP1, SYCE1, SYNE1, SYNPO, SYNPO2, SYT17, SYTL2, SYTL5, TACSTD2, TAGLN, TAMALIN, TBC1D2B, TBC1D9, TBL1Y, TBXA2R, TCEAL2, TCEAL7, TCF21, TCIM, TDRD1, TDRP, TECTA, TENM3, TENT5A, TERF2IP, TFPI2, TGM2, TH, THAP1, THBD, THBS1, THSD4, TIAM1, TICAM1, TINAGL1, TJP3, TM2D2, TMEM121, TMEM132C, TMEM132D, TMEM132E, TMEM139, TMEM179, TMEM217, TMEM231, TMEM238L, TMEM263, TMEM45A, TMEM47, TMEM63A, TNFRSF11B, TNFSF11, TNFSF14, TNN, TNNI1, TNR, TNRC6C, TNS1, TNS2, TNXB, TPK1, TPPP, TPSAB1, TPSB2, TPSD1, TPST1, TRABD2B, TRAF3IP2, TRAM2, TRANK1, TRIB1, TRIM13, TRIM29, TRMT9B, TRPV3, TRPV4, TRPV6, TSPAN11, TSPAN12, TSPAN7, TSPYL5, TTC19, TTC28, TTC39B, TTC7B, TUSC1, TXNIP, UBE2E2, UBE2G1, UGCG, ULK2, UNC5C, UPK1B, USP4, USP43, USP51, USP9Y, UTP3, VIP, VIPR1, VIPR2, VMA22, VNN1, VSIG2, VSTM2L, VWA2, VWA3B, VWA5A, WASF3, WDR72, WFDC1, WHAMM, WLS, WNT11, WNT2, WNT7A, WNT9B, XG, YAF2, ZBTB25, ZBTB7C, ZC3H12A, ZC4H2, ZDBF2, ZDHHC15, ZDHHC2, ZDHHC8, ZFP3, ZFP36, ZFP36L1, ZFP36L2, ZFPM2, ZFTA, ZFYVE21, ZFYVE28, ZMAT3, ZNF311, ZNF334, ZNF462, ZNF597, ZNF662, ZNF843, ZSWIM6
Column: Table2.xlsx-Table_S2-1-Unnamed_20

Genes (1108): A2M, ABI3BP, ACKR5, ADAMTS1, ADAMTS13, ADAMTS2, ADAMTSL2, ADARB2, ADCY5, ADCYAP1, ADGRA1, ADGRB3, ADGRD1, ADGRL2, ADM, AEBP1, AGBL4, AGR3, AJAP1, AKAP12, AKAP19, AKAP7, AKT1, ALAS2, ALDH1A2, ALDH1A3, ALKAL1, ALKAL2, ALLC, ALPK2, AMHR2, AMOT, AMOTL1, AMOTL2, ANGPTL1, ANGPTL2, ANK3, ANKRD53, ANKRD55, ANO3, ANO5, ANTXR2, AOC1, AOC3, APBB1IP, APLNR, APOA4, APP, AQP3, AQP4, AREG, ARF6, ARHGAP10, ARHGAP20, ARHGAP24, ARL6IP5, ARMH4, ARSF, ART4, ASCC1, ASIC2, ASPG, ASPN, ASTN1, ATAD3C, ATF3, ATP13A4, ATP1B2, ATRNL1, B3GAT1, B3GNT2, B4GALT1, BAALC, BACH2, BBS5, BCL10, BCL3, BEX1, BGN, BHLHE22, BHLHE40, BIN3, BLNK, BMP10, BMP5, BMP6, BMPER, BMPR1B, BMX, BNIP3L, BPI, BRINP1, BST1, BTBD1, BTBD19, BTG1, C11orf96, C11orf97, C14orf180, C1QTNF1, C1QTNF7, C21orf91, C2CD4B, C4orf33, C4orf36, C7, C8orf58, CA1, CA3, CAB39L, CADM2, CALM1, CALN1, CAMK2B, CAMTA2, CAND2, CASKIN2, CASP7, CASR, CAVIN2, CBFA2T3, CCBE1, CCDC141, CCDC146, CCDC198, CCDC3, CCDC68, CCDC8, CCL21, CCL23, CCN1, CCN2, CCN5, CCN6, CCND1, CCNDBP1, CCNI, CD55, CD5L, CD82, CD9, CDC50B, CDH1, CDH19, CDH4, CDHR2, CDKN1A, CDV3, CEACAM6, CETP, CFAP210, CFAP251, CFAP46, CFAP74, CFP, CFTR, CH25H, CHI3L1, CHIC1, CHIC2, CHL1, CHMP7, CHRDL1, CHRM2, CHRNE, CHST4, CHST7, CHST9, CHSY3, CIDEA, CILP, CIMAP1C, CITED2, CLDN10, CLDN11, CLDN5, CLEC1A, CLEC1B, CLEC4G, CLEC4M, CLIC4, CLIC6, CLN8, CLRN3, CLSTN2, CMA1, CMTM6, CMYA5, CNBP, CNN2, CNOT12, CNOT6L, CNTFR, CNTN3, CNTN4, COL14A1, COL25A1, COL4A4, COL6A6, COLEC10, COLEC11, COX7A1, CPA3, CPAMD8, CPB1, CPM, CPXM2, CRHBP, CRISPLD2, CRK, CRP, CRTAC1, CSDC2, CSRNP1, CSRNP3, CSRP1, CTC1, CTF1, CTSG, CTSL, CTTNBP2, CUX1, CX3CL1, CXCL12, CXCL14, CXCL16, CXCL6, CXCR1, CXCR2, CXXC4, CYB5R2, CYB5R3, CYBRD1, CYFIP2, CYGB, CYLD, CYP4F22, CYS1, DACH1, DACT1, DACT2, DACT3, DAPK1, DAZAP2, DCN, DCTD, DCTN6, DCUN1D3, DEFB1, DENND2A, DEPP1, DGKE, DHX32, DIO3, DIP2C, DLC1, DLGAP2, DNAAF1, DNAH2, DNAH5, DNAI4, DOK6, DPPA4, DPT, DSE, DSEL, DTX1, DTX4, DUSP1, DUSP14, DUSP6, DYNLT5, EBF4, ECE1, ECM1, ECRG4, EDN1, EDN2, EDNRB, EEIG1, EFCAB6, EFCC1, EFEMP2, EFNB3, EGR1, EGR2, EGR3, EHD3, ELL, ELMOD1, ELN, EMILIN1, EML1, EMP1, ENC1, ENDOD1, ENKUR, EPAS1, EPB41L4A, EPHA2, EPHA3, EPHB1, EPOR, ERBB2, ERICH1, ERN2, ESRRG, ETS2, EVA1C, EYA2, F3, FAAH2, FAM107A, FAM110C, FAM163B, FAM167B, FAM180A, FAM228A, FAM234B, FAM241A, FAM3C, FAM3D, FAM50B, FAM86B1, FAT4, FBLN2, FBLN5, FBXO21, FBXW7, FCER1A, FCN2, FCN3, FES, FEZ1, FGF14, FGFR2, FHIP1A, FHL1, FHL2, FIGN, FILIP1, FILIP1L, FKBP7, FKRP, FLRT2, FLRT3, FMO2, FMOD, FOS, FOSB, FOSL1, FOXF1, FOXP2, FREM1, FREM2, FRMD6, FURIN, FUT6, FUZ, FXYD6, FYN, FYRD1, FZD8, GABRB3, GABRG1, GABRP, GADD45B, GALC, GALNS, GALNT14, GALNT15, GALNT16, GALNT17, GALNT2, GALNTL6, GAREM1, GAS1, GAS6, GATA5, GATA6, GDF2, GDF6, GEM, GGT1, GGT5, GLP2R, GMPR, GNA14, GNG12, GNRH2, GOLGA7, GP5, GPBAR1, GPC1, GPC6, GPCPD1, GPM6A, GPR162, GPR180, GPRASP1, GPRC5A, GRAMD4, GRAP, GRK5, GRM8, GRSF1, GSPT2, GSTM1, GSTM5, GSTT2B, GTPBP1, GUF1, HAMP, HAND2, HAS2, HBB, HCN1, HDX, HECA, HEPH, HES1, HEXIM1, HGF, HHIP, HIC1, HMBOX1, HMCN1, HMGCLL1, HOXA4, HPGD, HRC, HSPB6, HTRA1, HYDIN, ICOSLG, ID1, ID3, ID4, IDS, IER2, IFT122, IFT46, IGF2, IGFBP3, IGFBP6, IGFBP7, IGLON5, IGSF10, IGSF9, IL13RA2, IL18R1, IL1RAP, IL1RAPL2, IL33, IL33R, IL36R, IL4R, INF2, INHBA, INHBB, INHBE, INMT, INPP5A, INS-IGF2, INTS10, IP6K3, IQSEC3, IRF2BPL, ITGA9, ITLN1, ITPRIP, JADE1, JDP2, JUN, JUNB, KANK4, KAZN, KBTBD11, KCNAB1, KCNE1, KCNH7, KCNIP1, KCNJ15, KCNJ16, KCNJ3, KCNK17, KCNK3, KCNK5, KCNMA1, KCTD11, KDM6B, KIAA0040, KIAA1217, KIAA1671, KIF17, KIF19, KIF26A, KIRREL3, KLF10, KLF2, KLF4, KLF8, KLHL3, KLK10, KRT7, KRTCAP3, KYNU, L3MBTL3, LAMA2, LAMB2, LAMC3, LDHA, LDLRAD4, LGI1, LGR6, LHX2, LIAT1, LIFR, LILRB5, LITAF, LMO4, LONRF1, LPAR1, LRAT, LRP1B, LRP3, LRRC19, LRRC32, LRRC4, LRRC43, LRRC4C, LRRC55, LRRC7, LRRN1, LRRN3, LSM1, LTBP1, LTBP3, LTBP4, LTK, LUM, LURAP1L, LY6E, LYPD2, LYVE1, MAB21L2, MAF, MAFB, MAFF, MAG, MAGEH1, MAGI2, MAJIN, MAMDC2, MAP1LC3B, MAP2K4, MAP3K20, MAP3K5, MAPRE2, MARCO, MARVELD3, MAST4, MATN2, MBP, MCC, MCL1, MCPH1, MDFIC, MEGF10, MEST, MFAP4, MGAT4C, MGLL, MIDN, MKX, MMRN1, MOAP1, MRAP, MRGPRF, MS4A2, MT1A, MT1B, MT1E, MT1F, MT1G, MT1H, MT1M, MT1X, MT2A, MTERF1, MTHFD2L, MTMR9, MTURN, MTUS2, MUC6, MUCL3, MUSK, MXRA5, MYADM, MYD88, MYH10, MYL3, MYO10, MYO1E, MYOM2, NAAA, NAALADL2, NAB2, NALCN, NAP1L3, NCALD, NCAM1, NCAM2, NCBP3, NCKAP5, NCOA7, NCOR1, NDNF, NDST3, NEIL2, NEK10, NFASC, NFIB, NFIL3, NFKB1, NFKBIZ, NGF, NGFR, NIM1K, NKAPL, NKX3-1, NLGN4Y, NLRX1, NME5, NMUR1, NOCT, NOS1, NOS3, NOSTRIN, NPAS3, NPDC1, NPR3, NPY1R, NPY5R, NR2F1, NR4A1, NR4A2, NR4A3, NRAP, NRG1, NRG4, NRK, NRN1, NRXN1, NTAN1, NTF3, NTN4, NTRK2, NTRK3, NUDT10, NXF3, NYNRIN, OBSL1, ODAD2, OGFOD1, OGN, OLFM1, OLFML1, OLFML3, OMD, OMG, OSBPL1A, OSBPL6, OSBPL9, OSTF1, OTUD1, OXT, P2RY1, P3H2, P4HA3, PADI4, PAFAH1B1, PAK5, PAMR1, PARP11, PARP6, PARVA, PBX1, PBX3, PCDH1, PCDH19, PCDH7, PCDH9, PCDHA13, PCDHAC1, PCDHAC2, PCDHGA10, PCDHGB6, PCDHGB7, PCDHGC3, PCOLCE, PDE1A, PDE7B, PDE8B, PDGFC, PDGFRA, PDZD4, PDZRN3, PDZRN4, PELI2, PF4, PFN2, PGR, PHACTR2, PHACTR3, PHF24, PHGDH, PHKA1, PHLDA1, PHYHIP, PI16, PICALM, PIK3AP1, PIM3, PITPNA, PITPNM3, PITRM1, PKHD1, PLA2G2A, PLA2G5, PLA2R1, PLCL2, PLCXD3, PLD1, PLEK2, PLEKHG1, PLEKHG3, PLIN2, PLK2, PLK3, PLP1, PLPP4, PLS3, PLXNA4, PLXNB2, PNMA2, PNMA8B, PNP, PNRC1, PNRC2, PODN, POFUT3, POU6F2, PPBP, PPFIBP1, PPM1K, PPP1R12B, PPP1R14A, PPP1R15A, PPP2CB, PPP2R2A, PPP2R5E, PPP3CA, PPP3CC, PRCD, PRDM2, PRELP, PRICKLE1, PRICKLE2, PRIMA1, PRKACA, PRKAR2B, PRRG2, PRRT1, PRSS8, PRTN3, PTCH1, PTGDS, PTGER1, PTGIR, PTGIS, PTGR3, PTGS2, PTH1R, PTK6, PTN, PTPN13, PTPRD, PTPRN2, PTPRS, PTPRT, PVALB, PWP2, PWWP3B, PYROXD2, PZP, RAB12, RAB14, RAB27A, RAB6A, RABEP1, RAI2, RALYL, RAP1A, RAP1B, RARB, RASD1, RASGEF1B, RASL11A, RASL11B, RBM7, RBMS1, RBMS3, RBPMS, RCBTB2, RECK, RERGL, RET, RFTN1, RGS11, RGS16, RGS3, RGS4, RGS7BP, RGS9, RHPN2, RIC3, RIMBP2, RIN3, RIPOR3, RND3, RNF112, RNF150, RNF180, RNF212, RPS6KA2, RPS6KA6, RRAS2, RSPO3, RTL5, RWDD4, RXFP1, S100A12, S1PR1, SACK1A, SACK1E, SACK1F, SAMD11, SAMD12, SAMD5, SARAF, SASH1, SATB1, SCARA5, SCGB3A1, SCN11A, SCN7A, SCNN1A, SDR42E1, SEC14L4, SELE, SELP, SEMA4B, SEMA5A, SEMA6D, SERPINA3, SERPINB8, SERPINE1, SERTAD1, SESN1, SESN3, SETBP1, SEZ6L, SFRP1, SFRP5, SFTPD, SGCA, SGCB, SGCD, SGK1, SGPP1, SH2B3, SH3BP2, SH3GL2, SH3GLB1, SH3RF1, SH3TC1, SHC4, SHE, SHISA3, SHROOM2, SHROOM3, SIK1, SIRPA, SLAIN1, SLC12A4, SLC14A1, SLC15A4, SLC16A4, SLC16A7, SLC17A8, SLC18A2, SLC25A21, SLC25A48, SLC27A1, SLC30A4, SLC30A9, SLC35G1, SLC3A1, SLC45A3, SLC4A1, SLC5A1, SLC5A12, SLC6A19, SLC6A20, SLC7A4, SLC8B1, SLCO4C1, SLITRK3, SLITRK6, SLPI, SMAD6, SMAD7, SMAD9, SMCO3, SMIM10L2B, SMIM24, SMPD3, SNAI1, SNAPC1, SNCA, SNRK, SOCS3, SORCS2, SOX6, SOX7, SPART, SPATA18, SPATA6, SPATA6L, SPNS2, SPOCK3, SPON1, SPRY2, SPSB1, SPSB4, SRPX, SRSF8, SS18, SSC5D, SSTR2, ST6GAL2, ST6GALNAC1, ST8SIA3, ST8SIA6, STAB2, STAG3, STAT3, STEAP4, STING1, STK40, STOM, STS, STX12, SUCNR1, SVEP1, SYCE1, SYNE1, SYNPO, SYNPO2, SYT17, SYTL2, SYTL5, TACSTD2, TAGLN, TAMALIN, TBC1D2B, TBC1D9, TBL1Y, TBXA2R, TCEAL2, TCEAL7, TCF21, TCIM, TDRD1, TDRP, TECTA, TENM3, TENT5A, TERF2IP, TFPI2, TGM2, TH, THAP1, THBD, THBS1, THSD4, TIAM1, TICAM1, TINAGL1, TJP3, TM2D2, TMEM121, TMEM132C, TMEM132D, TMEM132E, TMEM139, TMEM179, TMEM217, TMEM231, TMEM238L, TMEM263, TMEM45A, TMEM47, TMEM63A, TNFRSF11B, TNFSF11, TNFSF14, TNN, TNNI1, TNR, TNRC6C, TNS1, TNS2, TNXB, TPK1, TPPP, TPSAB1, TPSB2, TPSD1, TPST1, TRABD2B, TRAF3IP2, TRAM2, TRANK1, TRIB1, TRIM13, TRIM29, TRMT9B, TRPV3, TRPV4, TRPV6, TSPAN11, TSPAN12, TSPAN7, TSPYL5, TTC19, TTC28, TTC39B, TTC7B, TUSC1, TXNIP, UBE2E2, UBE2G1, UGCG, ULK2, UNC5C, UPK1B, USP4, USP43, USP51, USP9Y, UTP3, VIP, VIPR1, VIPR2, VMA22, VNN1, VSIG2, VSTM2L, VWA2, VWA3B, VWA5A, WASF3, WDR72, WFDC1, WHAMM, WLS, WNT11, WNT2, WNT7A, WNT9B, XG, YAF2, ZBTB25, ZBTB7C, ZC3H12A, ZC4H2, ZDBF2, ZDHHC15, ZDHHC2, ZDHHC8, ZFP3, ZFP36, ZFP36L1, ZFP36L2, ZFPM2, ZFTA, ZFYVE21, ZFYVE28, ZMAT3, ZNF311, ZNF334, ZNF462, ZNF597, ZNF662, ZNF843, ZSWIM6
Column: Table2.xlsx-Table_S2-1-Unnamed_21

Genes (494): ABHD3, ABL1, ACTN4, ADAM21, ADAMTS16, ADNP, ADNP2, AGAP6, AGAP9, AGBL2, AGFG1, AKAP17A, ALMS1, ALS2CL, ANAPC1, ANGEL1, ANKRD10, ANKRD26, ANKRD36, ANKRD36C, ANO8, AOC2, AP1S3, AP3B1, ARGLU1, ARHGEF40, ARID2, ATF6B, ATF7IP, ATG16L2, ATP2B1, ATP7A, ATP9A, ATXN2L, AVL9, B3GAT2, B4GALT6, BAZ2A, BCL7A, BCLAF3, BMPR1A, BRD4, BTBD9, BTN2A1, C2CD3, C2CD5, C2orf92, C6orf62, CAMK2G, CAPRIN1, CAPRIN2, CAPZA1, CASP8, CBL, CCAR1, CCDC120, CCDC14, CCDC15, CCDC191, CCDC66, CCNL2, CD2AP, CDC14A, CDK19, CDK3, CDYL, CEP135, CEP170, CEP192, CEP290, CEP295, CEP97, CFAP44, CFAP47, CHORDC1, CIC, CLHC1, CLK1, CLSTN3, CNNM4, CNTRL, COL27A1, COPG2, CPD, CPLANE1, CPSF7, CPT1B, CREB3L2, CRLF3, CTDSP2, CTDSPL2, CUL4B, CYREN, DBR1, DCAF7, DCK, DDHD1, DDX17, DDX39B, DDX46, DENND5A, DFFB, DHX35, DHX9, DIDO1, DIP2A, DLG5, DMTF1, DMXL2, DNAH1, DNAJC10, DNHD1, DNM2, DPP8, DR1, DRC3, DSC2, DZANK1, DZIP3, EGFL8, EIF2S3, EIF4A1, ELP1, EML6, EP400, ERMP1, ERV3-1, ESCO1, ETAA1, EXTL2, EYA3, FAM168A, FAM168B, FAM219B, FAM53C, FANCM, FBXO9, FBXW8, FER1L6, FIGNL2, FLCN, FNBP1L, FNBP4, FOXQ1, FSIP2, G2E3, GAL3ST2, GAN, GATAD1, GEN1, GIT2, GK5, GMCL2, GOLGA8A, GSTCD, GTF2E1, H3C6, HAS3, HECTD2, HECTD4, HGS, HLTF, HMGN4, HMGXB4, HPS4, IFT81, IGHMBP2, IKZF4, INTS13, INTU, IPO5, IRAK1BP1, JARID2, JMJD7-PLA2G4B, JRKL, KANSL1, KANSL3, KANTR, KAT7, KATNIP, KCNC3, KDM3A, KDM3B, KDM5C, KIF3A, KIF5B, KLHL42, KMT2A, KMT2D, KPNA5, LARP1, LCOR, LCORL, LDB1, LENG8, LPIN3, LRIG2, LRIG3, LRRC37A2, LY6G5B, MAML1, MAP10, MAP2K6, MAP3K1, MAP3K4, MAP4K3, MAPK8IP3, MAPKBP1, MAU2, MAZ, MBD6, MED12, MEX3C, MEX3D, MFHAS1, MGA, MIPOL1, MIS18BP1, MLH3, MPP7, MREG, MRNIP, MSANTD2, MSI2, MSL1, MTA1, MTMR3, MXD1, MYO5C, MYRF, NAA16, NBPF11, NBPF15, NCAPD3, NCOA3, NCOA6, NDST1, NEDD1, NEU3, NFXL1, NINL, NKTR, NOL8, NPEPPS, NPHP3, NPIPB11, NPIPB4, NPIPB5, NSD1, OBI1, OCRL, OGT, PAN3, PARD6B, PAXBP1, PAXIP1, PCGF3, PCID2, PCNT, PEG3, PFAS, PHF12, PHF6, PHIP, PIAS3, PIGG, PILRB, PKP4, PNISR, PNN, POFUT2, POM121C, PPAT, PPEF1, PPIL2, PPP6R3, PRDM10, PRKCA, PROSER1, PROSER3, PRP4K, PRPF38B, PRPF39, PRPF40B, PRR12, PRR14L, PTBP2, PTBP3, PUS7L, QSER1, RABGAP1L, RABL2A, RABL2B, RAD52, RAI1, RALGAPB, RASAL2, RAVER1, RBM12B, RBM25, RBM26, RBM33, RBM4, RERE, REXO1, RFC1, RFX3, RFX7, RFXAP, RNF207, RNF214, RNF44, RNMT, RNPC3, RPRD1A, RRAGB, RRP1B, RSKR, RSRP1, RUFY2, SARM1, SAXO6, SBNO1, SCART1, SEC14L5, SEC31B, SENP1, SERAC1, SESTD1, SETD1B, SETD5, SIN3B, SINHCAF, SIX5, SLC13A4, SLC22A23, SLC4A2, SLC71A2, SLF2, SLX4IP, SMAD2, SMAD3, SMAD5, SMC3, SMC4, SMC6, SMCHD1, SMCR8, SMURF2, SMYD4, SNRNP200, SNX30, SOCS5, SP4, SPATA25, SPICE1, SPIN3, SPIN4, SRCAP, SREK1, SRSF11, STARD9, STK36, STK4, STRADA, SUDS3, SUGP2, SUN1, SUPT20H, SUZ12, TAF4, TAF6, TASOR, TASP1, TBC1D12, TBL1XR1, TCERG1, TCF20, TET3, TEX9, TFCP2, TGFBRAP1, THOC2, TIA1, TMEM168, TMEM260, TMEM267, TMEM39A, TMEM67, TNRC18, TRIM3, TRIM32, TRIM52, TRIM56, TRIM66, TRIO, TRMT13, TRMT2B, TSPOAP1, TTC14, TTC3, TTC6, TTLL3, TUBA3D, TUBGCP6, TULP4, U2AF1, U2SURP, UBAP1L, UBN1, UBN2, UBXN7, UGGT2, UHRF2, ULK1, UNKL, UPF1, USP54, UTP20, UVSSA, VEGFA, VEZF1, VPS54, VWA7, WBP1, WDR27, WDR5B, WDR6, WDSUB1, WIPF2, WSB1, YEATS4, ZBTB26, ZBTB34, ZBTB39, ZBTB5, ZC3H8, ZCCHC8, ZDHHC23, ZFC3H1, ZFP2, ZFYVE26, ZKSCAN8, ZMIZ1, ZMYM1, ZMYM2, ZMYM5, ZNF10, ZNF107, ZNF12, ZNF146, ZNF184, ZNF189, ZNF200, ZNF253, ZNF266, ZNF280C, ZNF292, ZNF318, ZNF333, ZNF337, ZNF354B, ZNF362, ZNF37A, ZNF44, ZNF440, ZNF445, ZNF449, ZNF451, ZNF483, ZNF491, ZNF516, ZNF518A, ZNF555, ZNF594, ZNF621, ZNF624, ZNF664, ZNF668, ZNF670, ZNF700, ZNF710, ZNF718, ZNF724, ZNF774, ZNF786, ZNF821, ZNF862, ZNF91, ZNF92, ZRANB2, ZSCAN12, ZSCAN29, ZSCAN30
Column: Table2.xlsx-Table_S2-1-Unnamed_22

Genes (496): ABHD3, ABL1, ACTN4, ADAM21, ADAMTS16, ADNP, ADNP2, AGAP6, AGAP9, AGBL2, AGFG1, AKAP17A, ALMS1, ALS2CL, ANAPC1, ANGEL1, ANKRD10, ANKRD26, ANKRD36, ANKRD36C, ANO8, AOC2, AP1S3, AP3B1, ARGLU1, ARHGEF40, ARID2, ATF6B, ATF7IP, ATG16L2, ATP2B1, ATP7A, ATP9A, ATXN2L, AVL9, B3GAT2, B4GALT6, BAZ2A, BCL7A, BCLAF3, BMPR1A, BOLA2-SMG1P6, BRD4, BTBD9, BTN2A1, C2CD3, C2CD5, C2orf92, C6orf62, CAMK2G, CAPRIN1, CAPRIN2, CAPZA1, CASP8, CBL, CCAR1, CCDC120, CCDC14, CCDC15, CCDC191, CCDC66, CCNL2, CD2AP, CDC14A, CDK19, CDK3, CDYL, CEP135, CEP170, CEP192, CEP290, CEP295, CEP97, CFAP44, CFAP47, CHORDC1, CIC, CLHC1, CLK1, CLSTN3, CNNM4, CNTRL, COL27A1, COPG2, CPD, CPLANE1, CPSF7, CPT1B, CREB3L2, CRLF3, CTDSP2, CTDSPL2, CUL4B, CYREN, DBR1, DCAF7, DCK, DDHD1, DDX17, DDX39B, DDX46, DENND5A, DFFB, DHX35, DHX9, DIDO1, DIP2A, DLG5, DMTF1, DMXL2, DNAH1, DNAJC10, DNHD1, DNM2, DPP8, DR1, DRC3, DSC2, DZANK1, DZIP3, EGFL8, EIF2S3, EIF4A1, ELP1, EML6, EP400, ERMP1, ERV3-1, ESCO1, ETAA1, EXTL2, EYA3, FAM168A, FAM168B, FAM219B, FAM53C, FANCM, FBXO9, FBXW8, FER1L6, FIGNL2, FLCN, FNBP1L, FNBP4, FOXQ1, FSIP2, G2E3, GAL3ST2, GAN, GATAD1, GEN1, GIT2, GK5, GMCL2, GOLGA8A, GSTCD, GTF2E1, H3C6, HAS3, HECTD2, HECTD4, HGS, HLTF, HMGN4, HMGXB4, HPS4, IFT81, IGHMBP2, IKZF4, INTS13, INTU, IPO5, IRAK1BP1, JARID2, JMJD7-PLA2G4B, JRKL, KANSL1, KANSL3, KANTR, KAT7, KATNIP, KCNC3, KDM3A, KDM3B, KDM5C, KIF3A, KIF5B, KLHL42, KMT2A, KMT2D, KPNA5, LARP1, LCOR, LCORL, LDB1, LENG8, LPIN3, LRIG2, LRIG3, LRRC37A2, LY6G5B, MAML1, MAP10, MAP2K6, MAP3K1, MAP3K4, MAP4K3, MAPK8IP3, MAPKBP1, MAU2, MAZ, MBD6, MED12, MEX3C, MEX3D, MFHAS1, MGA, MIPOL1, MIS18BP1, MLH3, MPP7, MREG, MRNIP, MSANTD2, MSI2, MSL1, MTA1, MTMR3, MXD1, MYO5C, MYRF, NAA16, NBPF11, NBPF15, NCAPD3, NCOA3, NCOA6, NDST1, NEDD1, NEU3, NFXL1, NINL, NKTR, NOL8, NPEPPS, NPHP3, NPIPB11, NPIPB3, NPIPB4, NPIPB5, NSD1, OBI1, OCRL, OGT, PAN3, PARD6B, PAXBP1, PAXIP1, PCGF3, PCID2, PCNT, PEG3, PFAS, PHF12, PHF6, PHIP, PIAS3, PIGG, PILRB, PKP4, PNISR, PNN, POFUT2, POM121C, PPAT, PPEF1, PPIL2, PPP6R3, PRDM10, PRKCA, PROSER1, PROSER3, PRP4K, PRPF38B, PRPF39, PRPF40B, PRR12, PRR14L, PTBP2, PTBP3, PUS7L, QSER1, RABGAP1L, RABL2A, RABL2B, RAD52, RAI1, RALGAPB, RASAL2, RAVER1, RBM12B, RBM25, RBM26, RBM33, RBM4, RERE, REXO1, RFC1, RFX3, RFX7, RFXAP, RNF207, RNF214, RNF44, RNMT, RNPC3, RPRD1A, RRAGB, RRP1B, RSKR, RSRP1, RUFY2, SARM1, SAXO6, SBNO1, SCART1, SEC14L5, SEC31B, SENP1, SERAC1, SESTD1, SETD1B, SETD5, SIN3B, SINHCAF, SIX5, SLC13A4, SLC22A23, SLC4A2, SLC71A2, SLF2, SLX4IP, SMAD2, SMAD3, SMAD5, SMC3, SMC4, SMC6, SMCHD1, SMCR8, SMURF2, SMYD4, SNRNP200, SNX30, SOCS5, SP4, SPATA25, SPICE1, SPIN3, SPIN4, SRCAP, SREK1, SRSF11, STARD9, STK36, STK4, STRADA, SUDS3, SUGP2, SUN1, SUPT20H, SUZ12, TAF4, TAF6, TASOR, TASP1, TBC1D12, TBL1XR1, TCERG1, TCF20, TET3, TEX9, TFCP2, TGFBRAP1, THOC2, TIA1, TMEM168, TMEM260, TMEM267, TMEM39A, TMEM67, TNRC18, TRIM3, TRIM32, TRIM52, TRIM56, TRIM66, TRIO, TRMT13, TRMT2B, TSPOAP1, TTC14, TTC3, TTC6, TTLL3, TUBA3D, TUBGCP6, TULP4, U2AF1, U2SURP, UBAP1L, UBN1, UBN2, UBXN7, UGGT2, UHRF2, ULK1, UNKL, UPF1, USP54, UTP20, UVSSA, VEGFA, VEZF1, VPS54, VWA7, WBP1, WDR27, WDR5B, WDR6, WDSUB1, WIPF2, WSB1, YEATS4, ZBTB26, ZBTB34, ZBTB39, ZBTB5, ZC3H8, ZCCHC8, ZDHHC23, ZFC3H1, ZFP2, ZFYVE26, ZKSCAN8, ZMIZ1, ZMYM1, ZMYM2, ZMYM5, ZNF10, ZNF107, ZNF12, ZNF146, ZNF184, ZNF189, ZNF200, ZNF253, ZNF266, ZNF280C, ZNF292, ZNF318, ZNF333, ZNF337, ZNF354B, ZNF362, ZNF37A, ZNF44, ZNF440, ZNF445, ZNF449, ZNF451, ZNF483, ZNF491, ZNF516, ZNF518A, ZNF555, ZNF594, ZNF621, ZNF624, ZNF664, ZNF668, ZNF670, ZNF700, ZNF710, ZNF718, ZNF724, ZNF774, ZNF786, ZNF821, ZNF862, ZNF91, ZNF92, ZRANB2, ZSCAN12, ZSCAN29, ZSCAN30
Column: Table2.xlsx-Table_S2-1-Unnamed_23

Genes (50): ACADVL, ATPAF2, C1QBP, COPS3, COX10, CTDNEP1, DERL2, DHX33, EIF5A, ELAC2, ELP5, EMC6, FXR2, GABARAP, GEMIN4, GLOD4, INPP5K, KIF1C, MED11, MED31, METTL16, MIS12, MPDU1, MRM3, NEURL4, NUP88, PFN1, PHF23, PRPF8, PSMB6, RNF167, RPAIN, SAT2, SCO1, SENP3, SLC25A11, SPAG7, STX8, TIMM22, TMEM256, TNK1, TOP3A, TRAPPC1, TSR1, VAMP2, VPS53, WDR81, YWHAE, ZNF18, ZSWIM7
Column: Table2.xlsx-Table_S2-1-Unnamed_24; Table2.xlsx-Table_S2-1-Unnamed_25

Genes (284): ABHD1, ACSL6, ACTN2, ADCY8, ADGRF1, ADIG, ADRA2C, AHR, ALDH3A1, AMACR, AMER1, AMPD2, ANKFN1, ANKRD29, ANKRD37, AP2B1, AQP6, ARHGEF28, ARL4A, ARSB, ASIC1, ASTN2, ATP1A2, AXIN2, B3GALT1, BIK, BMP1, BMP4, C1QTNF3, C20orf204, C4orf54, C9orf152, CA5B, CAAP1, CACNA1I, CACNA2D3, CACNB4, CACNG1, CACNG4, CAMK1D, CAP2, CBLN4, CCDC110, CCDC170, CD36, CDH22, CDK6, CEP68, CHST15, CILK1, CLDN2, CNTNAP2, CNTNAP3, CNTNAP3B, COL7A1, CORIN, CPLX2, CPPED1, CRIPTO, CRTAP, CST1, CTNNA2, CYB5B, CYP2E1, DAAM1, DISC1, DKK4, DNAH12, DRD1, DYNC1I1, EDARADD, ENOX1, EPDR1, EPHB2, EXPH5, FABP2, FAM169A, FAM240C, FAM3B, FAM43A, FAM8A1, FBXL5, FBXO31, FERMT1, FGF2, FITM2, FOXRED2, FRMD3, GALR3, GLUL, GNAI1, GPR135, GREB1, GRK3, GRPR, HABP4, HAUS4, HEPACAM, HEPHL1, HHAT, HOXA3, HS6ST1, HSDL1, HTR2B, IFNGR1, IL12RB2, IL1RAPL1, INSIG2, IQCH, IRX5, ITGA2, ITGA6, KCNU1, KDM4C, KIAA1549, KLK4, L3HYPDH, LAMA3, LEF1, LGALS8, LGI3, LGR5, LMOD1, LPCAT2, LRRC52, LRRTM1, LUZP2, LYZ, MAP3K8, MARCHF8, MATN3, MEOX2, MERTK, MID1, MME, MORC4, MOSMO, MTMR11, MYC, MYH3, MYH7B, MYO3B, NEK3, NEK5, NFIX, NKD1, NOTUM, NPR2, NUDT4, NXPH3, OAT, ODAM, OSR1, OTOG, PACRG, PAGE4, PANX1, PARD3B, PCP4, PDK1, PGC, PGM5, PHYHIPL, PI15, PKD2L1, PLPP1, PLPPR1, POLN, POU2F3, PPP1R2, PRAG1, PREB, PRKAA2, PRKN, PRR5L, PRXL2C, PTCD3, RAG1, RANBP3L, RASGRF1, RASL10B, RBM24, RBP1, REG3A, RELN, RGMB, RGSL1, RHBDL3, RHBG, RHOBTB1, RIPPLY1, RNF217, RNF43, ROCK2, ROR1, RRAGA, RSPO2, RXRG, SBSPON, SEMA7A, SEPTIN4, SERTAD4, SGPL1, SH3GL3, SHISA4, SLC12A1, SLC13A3, SLC14A2, SLC16A11, SLC16A12, SLC22A11, SLC22A12, SLC22A4, SLC30A2, SLC30A3, SLC38A11, SLC45A2, SLC47A2, SLC5A6, SLC6A2, SLC6A4, SLC6A7, SLC7A11, SLC7A6, SLCO1B3, SLCO1B3-SLCO1B7, SMYD2, SNAI2, SNTG1, SP5, SPARCL1, SRARP, SRGAP3, SSTR1, STARD13, STRIP1, STRIT1, SULT4A1, SV2C, TAF8, TBX3, TBX4, TCEAL1, TCF7, TEC, TG, TGIF1, THSD1, TMCC1, TMEM100, TMEM109, TMEM169, TMEM245, TMEM268, TNFRSF19, TOX3, TP63, TRIB2, TRPM3, TSC22D1, TSPAN5, TTC9, TTL, UCN2, UGGT1, USH1C, USP40, UST, VEGFD, VLDLR, VSTM4, WASHC3, WIF1, XKRX, YPEL1, ZBTB18, ZBTB33, ZCCHC12, ZDHHC9, ZNF385D, ZNF503, ZNF648, ZNF703, ZNRF3
Column: Table2.xlsx-Table_S2-1-Unnamed_26; Table2.xlsx-Table_S2-1-Unnamed_27

Genes (95): ADCY4, ADGRF5, ADGRL4, APOLD1, ARHGEF15, ARL15, AVPR2, BCL6B, CALCRL, CAPN11, CASQ2, CCM2L, CD93, CDH5, CLEC14A, CLEC3B, CYYR1, DYSF, ECSCR, EFNB2, EMCN, ENG, EPHA4, ERG, ESAM, EXOC3L1, FABP4, FAM110D, FGD5, FLT1, FLT4, GASK1B, GIPC3, GJA4, GJA5, GNG11, GPIHBP1, GPR4, GUCY1A2, HECW2, HSPA12B, ITGA7, ITPKB, JAM2, KANK3, KDR, KL, LDB2, LMO2, MEF2C, MMRN2, MYCT1, NOTCH4, NOVA2, NPR1, PCDH12, PDE2A, PEAR1, PECAM1, PTPRB, RAMP2, RAMP3, RAPGEF3, RASIP1, RGCC, RHOJ, ROBO4, RUNX1T1, SCARF1, SCN4A, SCN4B, SH2D3C, SHANK3, SHROOM4, SLCO2A1, SOX17, SOX18, SRL, ST6GALNAC3, TAL1, TCF4, TEK, TIE1, TM4SF18, TMEM204, TMEM255B, TMEM88, TRIL, TSPAN18, USHBP1, VEGFC, VWF, ZNF366, ZNF423, ZNF521
Column: Table2.xlsx-Table_S2-1-Unnamed_28; Table2.xlsx-Table_S2-1-Unnamed_29

Genes (127): ACBD6, ACP6, APH1A, ARF1, ARPC5, ARV1, B4GALT3, BOLA1, BPNT1, C1orf35, CACYBP, CCT3, CHTOP, CNIH4, COA6, COP1, CREB3L4, CRTC2, CYB5R1, DAP3, DCST2, DEDD, DGKQ, DUSP12, EFNA4, EIF2D, ELFN2, ENSA, ENTREP3, EZH1, FLAD1, GBA1, GGPS1, GLMP, GNPAT, GPATCH4, HAX1, HDGF, ILF2, ISG20L2, JMJD4, JTB, KRTCAP2, LAMTOR2, LIX1L, LMNA, LTAP1, LYSMD1, MAPKAPK2, MAST3, METTL13, METTL18, MPC2, MRPL24, MRPL55, MRPL9, MRPS14, MRPS21, MSTO1, MTX1, NAXE, NME7, NTPCR, OSGEPL1, OTUB2, OTUD7B, PEX11B, PFDN2, PI4KB, PIGC, PIGM, PMF1, PMVK, POLR3C, PPOX, PPP2R5A, PRCC, PSMB4, PSMD4, PYCR2, PYGO2, RABIF, RBM8A, RHO, RNF115, RNF187, SCAMP3, SEMA6C, SF3B4, SH3BP5L, SHC1, SLC29A1, SLC39A1, SLC50A1, SMG5, SMYD3, SNAP47, SNAPIN, SNRPE, SOWAHA, SRP9, SSR2, TATDN3, THEM4, THEM5, TIPRL, TMCO1, TMEM183A, TMEM79, TMEM81, TMEM9, TOMM20, TOMM40L, TRIM11, TSACC, TSEN15, TSNAX, UBE2A, UBE2Q1, UBQLN4, UFC1, USF1, VPS45, VPS72, YY1AP1, ZNF552, ZNF672
Column: Table2.xlsx-Table_S2-1-Unnamed_30

Paper: PMC11649653 (part 9 of 19)
